Gene lists read by software from the paper's tables and supplementary files (Rummagene). Names were converted to human gene symbols, whatever the organism studied; row order is not kept.

Genes (19): PRKDC, NIFK, MKI67, LUC7L2, DHX15, NUMA1, HNRNPM, FTSJ3, RPL15, SRRM2, GON4L, DHX9, MAGOH, DDX46, XIRP2, RPL7A, H1-4, SF3B1, NHP2
Column: v1.xml-Table_1-ProteinName

Paper: PMC4032624
